Paper: PMC5066700
Source: Rummagene, which extracts columns of genes from supplementary tables. Genes are given as human symbols even where the study used another organism, and not in the table's order.

Column: HUMU-37-337-s003.docx-0-Supp_Table_S1_The_basic_annotations_of_curated_458_curated_EC-implicated_genes_4
Caption: Supp. Table S1. The basic annotations of curated 458 curated EC‐implicated genes  Click here for additional data file
Genes (425): ERCC4, CCL2, VHL, DKK1, FGFR2, CDX2, MAPK1, NOD2, COMT, SERPINE1, TERF2, IL1A, CASP3, HGF, GSTP1, CLDN4, ESR1, WFDC2, NME1, XPC, RNF43, SLC2A3, CDK8, SCUBE2, CDKN1B, BID, PRKCD, HDAC2, CHEK2, KSR1, UGT1A1, MUC16, ERCC1, ACKR3, PAK4, INHBE, MDM2, DICER1, SPA17, GH1, CYP11A1, PEPD, PROM1, MTOR, C19orf33, KISS1R, LIMS1, ESRRA, LCN2, TP53, BRCA1, NDRG1, MAP3K8, ATR, PPIA, RPL22, IGFBP7, HPSE, SPINT2, MC4R, MAP2K4, PMS2, FOXO1, ADAMTS1, CEACAM5, HNF1B, NOD1, MMP14, PTTG1, TIMP2, PTK2, CACNA2D3, PTGDR, BAX, XRCC3, ZEB1, FOLH1, BMI1, CDC25B, CXCR4, TES, PTP4A3, XPA, LLGL1, TGFBR3, IGFBP3, CDH13, CASP7, MUTYH, BDKRB2, KDM4A, MLH3, TNFSF10, RPS6KA6, MMP1, EPCAM, LEP, CXCL10, MLH1, MT-ND3, CCNA2, PIK3C2A, PTGFR, TSC2, MUC5B, CDKN2A, BRCA2, OGT, TRA2B, VEGFC, HAS2, CTNNB1, NCOR1, EPO, SPAG9, KEAP1, TLR2, SREBF1, CXCL11, ESR2, SNCG, ATF6, ADAM19, CCND1, KLK4, TMEM140, APC, MMP3, RAD51, TERF1, MYC, CD82, ENOSF1, SHH, BRAF, TIMP1, MDK, IGF2BP3, PELP1, MMP2, VIM, CGRRF1, VCAN, SPRY2, YTHDC1, CASP8, CYP17A1, GLI3, MT-CO1, NR4A2, TNFAIP8, CCND3, CCN1, EMX2, HIF1A, TGFB1, ADIPOQ, EPHA2, ADIPOR2, CYP1A1, IRS1, PPARG, PAK3, EGFR, NUP88, GLI2, CSNK2B, GHRL, FOS, GSTM1, ATAD2, MSH2, PARK7, HMMR, IL11RA, DLD, RUNX3, WNT10B, MTDH, TLR9, RET, PPARGC1A, COL17A1, UGT2B17, RB1, KRT5, CFLAR, GDF15, TIMP3, GATA4, RNASET2, L1CAM, HSPE1, IL6, LTA, HOXA10, CIP2A, NFKB1, FAS, KDR, TAFA5, SOX7, EIF2AK2, ZMYM4, DROSHA, FBXW7, CD44, APOE, OVGP1, KRAS, IPO13, TSNAX, CCR2, SRD5A2, BUB1, YY1, POLE, CBR1, PTGS2, S100A4, BIRC2, SHBG, GJB2, LAMC2, HNF1A, TET2, GALR1, NAPSA, RCAN2, IGF1R, CXCL8, SDC1, KCNN4, CCL20, MTA3, EBAG9, ARTN, SLC22A16, MMP12, TERT, STAT3, TYMP, FHIT, PAWR, NFE2L2, ABCB1, DUSP6, CRP, CRHR1, TYMS, CCNG1, PAEP, PDGFD, ACE, NKX2-1, STOML2, TLR3, HSPA5, MSH6, DDR1, INHBC, FGF2, BDKRB1, ADAM12, SULT1E1, CYP1B1, MUC8, MT1E, HSD17B1, ERCC5, SERPINB2, S100A8, EPOR, SOX4, RUNX1, PGR, CAVIN3, STAR, RCAN1, SCGB2A1, HDAC4, RINT1, SCGB2A2, AR, MMP7, POLD1, RDH16, HDAC1, ETV5, STMN1, MSI1, INHA, IGF2, GPER1, SPP1, SLC29A2, STS, RPS6KA2, NR1I2, HTRA1, SFPQ, TFF3, IGFBP1, SKP2, UGT2B7, DHRS2, MGMT, MET, FOXA1, HOPX, WT1, NR5A2, PIK3R1, IL11, P2RX7, LRP1, MAPK3, POT1, MUC1, CEACAM1, DKK3, GCNT1, FTO, SMARCE1, STK11, LAPTM4B, CYP19A1, NTRK2, NCOA3, SCRIB, SLC2A1, TARP, HINT2, CDK6, EP300, RASSF1, XRCC1, MKI67, TNKS2, EZH2, SUFU, PTEN, HTRA3, EIF4EBP1, GLI1, VEGFA, ESRRG, TP73, EPAS1, LEPR, PIK3CA, SPINT1, FOXC1, CTNNBIP1, IRS2, PRKCA, SPOP, ERCC2, LGALS3, HAS3, WNT7A, MT-ND1, SLC22A17, HCRTR2, LHCGR, RCAN3, LINGO2, GSTT1, CDKN1A, TLR4, NR5A1, NOTCH1, HHEX, PLD1, MTHFR, UCP2, MMP9, CYP3A4, CTSV, GLO1, AKT1, APBA2, SMAD7, CXCL12, MST1, HAS1, ADRB3, SPARC, MAPK8, CYP1A2, MTA1, IGF1, FASN, BCL2, TNF, CCNE1, AURKB, NANOG, JAK1, UBE2C, GGT1, TWIST1, ERBB2, SERPINB5, ATM, CRIPTO, TNFSF12, TCF7L2, CD24, TP63, CDH1, CRHR2, WWOX, HOXB13, CLDN3, CCR1, KLF9, ELAPOR1, OGG1, PPP2R1A, TNFRSF12A, KRT7, SULT1A1, DNMT1, ADH1A

Column: HUMU-37-337-s009.docx-0-Supp_Table_S7_The_network_topological_properties_for_the_reconstructed_EC-implicated_interactome
Caption: Supp. Table S7. The network topological properties for the reconstructed EC‐implicated interactome  Click here for additional data file
Genes (20): PIK3CA, CTNNB1, MTOR, AKT1, HIF1A, HDAC1, EP300, FOS, MYC, TP53, NFKB1, ITGAV, RB1, CCND1, PIK3R1, AR, RPA1, STAT3, ESR1, JAK2

Column: HUMU-37-337-s005.docx-0-Supp_Table_S3_The_gene_ranking_results_of_EC-implicated_genes_1
Caption: Supp. Table S3. The gene ranking results of EC‐implicated genes  Click here for additional data file
Genes (398): IL11, HTRA3, CRIPTO, SMAD7, GLI1, HNF1B, MMP1, TYMP, APC, FOXA1, FHIT, DICER1, C19orf33, XPC, HAS2, MMP7, S100A4, OGT, MKI67, GHRL, TFF3, BIRC2, RCAN3, CXCL11, CASP7, MUC16, CGRRF1, MUC1, ADAM19, PAK3, CFLAR, KDR, PRKCA, LEP, ADIPOQ, SREBF1, NFKB1, TAFA5, WWOX, TIMP2, APOE, LCN2, MAP3K8, CDKN1B, HCRTR2, WNT10B, HGF, SPARC, IGF2, RAD51, FAS, CRHR1, FOXC1, PIK3C2A, DHRS2, BRCA1, CCN1, SPP1, SCGB2A2, CDKN1A, SPOP, ARTN, L1CAM, PEPD, BRCA2, EBAG9, HOXA10, SERPINB5, TYMS, STOML2, ELAPOR1, SLC2A1, SOX7, HDAC2, ERCC4, EIF4EBP1, VHL, SKP2, NOD1, DUSP6, NAPSA, SCGB2A1, TNFSF12, HOXB13, NDRG1, ATM, GH1, LGALS3, GALR1, TLR3, IGFBP1, TIMP3, BRAF, STAT3, UBE2C, TMEM140, MUC8, HDAC4, XPA, HPSE, CRHR2, STAR, HSPA5, INHBC, JAK1, PIK3R1, EPO, PTP4A3, KDM4A, ESRRA, POLE, RNF43, SPA17, FOLH1, NR1I2, CCNA2, CD44, CDX2, RPS6KA2, NR5A1, ADRB3, TGFBR3, IRS1, TNFSF10, ABCB1, ACKR3, SPINT1, ESRRG, PAK4, MTA1, ATF6, MST1, RINT1, CSNK2B, TIMP1, MYC, CXCL8, TLR9, SUFU, IL1A, S100A8, NCOA3, IRS2, PTTG1, LIMS1, VIM, SLC2A3, STMN1, PARK7, SHBG, DLD, HTRA1, SLC22A17, CCND1, CD82, EIF2AK2, HNF1A, KSR1, IGFBP7, CDK8, MTOR, PTGFR, INHA, SDC1, SPINT2, TERT, BDKRB1, PPP2R1A, EPHA2, TCF7L2, CLDN4, ENOSF1, LRP1, BDKRB2, HSD17B1, SHH, SMARCE1, TLR4, CBR1, CXCL12, WT1, CASP8, MT-CO1, WFDC2, XRCC3, CACNA2D3, LLGL1, IGF1, DDR1, TWIST1, ERCC1, ADH1A, SULT1A1, EPOR, CCR2, FBXW7, FOS, RPL22, ERCC5, CLDN3, RB1, CTSV, SCUBE2, LHCGR, STK11, KLK4, MTHFR, SLC29A2, RCAN2, SPRY2, STS, TERF1, TNFRSF12A, CAVIN3, EMX2, GSTT1, SERPINE1, PPARG, IGF2BP3, LAMC2, CCNG1, FGF2, SOX4, GSTM1, KCNN4, NOTCH1, ATR, ATAD2, NFE2L2, NOD2, BAX, KRT7, PDGFD, CDC25B, GCNT1, KEAP1, GSTP1, ERCC2, DROSHA, SCRIB, HINT2, P2RX7, MSI1, PELP1, GATA4, PAWR, GGT1, MT1E, PTGDR, XRCC1, BCL2, HOPX, MAPK3, BMI1, CCR1, TNKS2, TES, FASN, NTRK2, CRP, LTA, HMMR, RNASET2, DKK3, RUNX1, CEACAM5, CYP1A2, DKK1, INHBE, MT-ND3, RPS6KA6, ADAM12, TNFAIP8, IGF1R, MAP2K4, MUC5B, LAPTM4B, PTK2, HIF1A, ETV5, CCNE1, CCL2, EZH2, MDK, SRD5A2, CDH1, TRA2B, IPO13, NKX2-1, UGT2B17, CYP11A1, TLR2, MUTYH, MMP3, TP63, TP73, MTDH, HSPE1, KRT5, RET, BUB1, AURKB, PMS2, EPAS1, MTA3, SERPINB2, FOXO1, IGFBP3, NR5A2, YTHDC1, PPARGC1A, MAPK1, NME1, UCP2, NUP88, POLD1, APBA2, EP300, RASSF1, COL17A1, CXCL10, TNF, NCOR1, TSNAX, MET, UGT2B7, CHEK2, GPER1, FTO, MMP12, ACE, NANOG, DNMT1, HAS3, HDAC1, MMP14, CCL20, KLF9, GLI2, RDH16, GLI3, BID, YY1, GJB2, SFPQ, RCAN1, CASP3, VEGFC, CDH13, TARP, CXCR4, FGFR2, SLC22A16, UGT1A1, MT-ND1, EGFR, CIP2A, PRKCD, TGFB1, MLH3, TERF2, LEPR, SULT1E1, CD24, POT1, CDK6, KISS1R, GLO1, IL6, OGG1, HAS1, ZEB1, RUNX3, ADIPOR2, ADAMTS1, PLD1, MGMT, EPCAM, OVGP1, MC4R, SPAG9, ZMYM4, TET2, CEACAM1, SNCG, VCAN, PROM1, PPIA, WNT7A, HHEX, TSC2, IL11RA, CCND3, CTNNBIP1, MAPK8, PAEP, LINGO2, GDF15

Column: HUMU-37-337-s008.docx-0-Supp_Table_S6_The_mutational_frequency_for_the_top_100_ranked_EC-implicated_genes_in_TCGA_endometrial_cancer_samples
Caption: Supp. Table S6. The mutational frequency for the top 100 ranked EC‐implicated genes in TCGA endometrial cancer samples  Click here for additional data file
Genes (99): CCNE1, STK11, ESRRG, PTEN, COMT, HDAC2, MTOR, CHEK2, MDM2, TLR4, PTGS2, CYP1B1, RPS6KA2, PIK3R1, ESR2, IGF1R, CASP3, BCL2, GPER1, TGFB1, ESR1, MAPK3, ERBB2, CCND1, IL6, RB1, CDKN2A, KDM4A, MLH3, CDC25B, APC, VEGFA, MMP9, EGFR, FGFR2, CYP1A1, PRKCA, SMAD7, ATR, CDKN1A, HIF1A, NCOR1, CTSV, BUB1, PTK2, CYP19A1, MUC8, SPA17, MAP2K4, AR, EP300, ATM, PIK3CA, KDR, PPARG, TNF, AKT1, TP63, TERF1, SCRIB, TCF7L2, FOS, IGF1, CTNNB1, NME1, CDKN1B, RUNX3, STAT3, MSH2, HDAC1, RAD51, PAK4, NR5A2, MAPK8, PMS2, PIK3C2A, MMP2, APOE, RCAN3, TP53, MYC, CASP8, BRCA1, BAX, MET, JAK1, CYP17A1, TERT, PGR, MSH6, CDH1, KRAS, BRAF, NOTCH1, MLH1, TSC2, NTRK2, MAPK1, TARP
